Paper: PMC9404936
Gene lists read by software from the paper's tables and supplementary files (Rummagene). Names were converted to human gene symbols, whatever the organism studied; row order is not kept.

Column: biomedicines-10-01808.nxml--Study
Caption: the literature are shown in Table 2 (DNA biomarkers), Table 3 (RNA biomarkers) and **Table 4**  Protein biomarkers of response to anti-TNF therapy in RACortisolFCN1IL33Down-regulated in respondersCOMPIL17 to TNF ratioGCUp-regulated in non-respondersBIRC5Up-regulated in respondersTNFRSF1BIL1BIgA rheumatoid factorMC1RS100A8/S100A9 complexTNFSF13BCX3CL1IL2TNFSF11CCL2Down-regulated in non-respondersTNFCSF2LGALS1APOA1IL17IL1R2S100A8Haptoglobin-α1IL34TNFRSF1ASTUB1S100A8–S100A9 complexADAMTSL2IFN-β–α activity ratioICAM1TRAF1PLAUCD30IL6S100A12FOLR2PCSK9
Genes (91): A2M ABI3BP AGPAT4 ANAPC11 APMAP APOA1 APOA2 APOB APOC1 APOC3 APOE APOM ATP5PD AZGP1 BGN C1R C3 C4B C8A CAST CCL11 CCL2 CFHR4 CFL1 CLU COMP CP CPN2 CRP CXCL10 CXCL13 DYNC1I1 EGF F9 FAP FGF1 FMOD FN1 FOXC2 GC GMNN GSN H2BC14 H3-3A HP HPX IL15 IL1A IL1B IL33 IL6 ITIH1 ITIH2 ITIH3 LGALS1 LGALS3BP MASP2 MC1R MC3R MC5R MRPL33 MYO15A NEK5 NONO OGN PALLD PF4 PGA3 PGLS PLG PROS1 RIN2 RPL13A RPL36A RPL7 RPS12 S100A9 SCNN1B SH3BGRL3 TAGLN2 TCFL5 TF THBS1 TMPRSS11A TPM3 TPM4 TPPP3 TRAF3IP2 TTR UBA52 WDR83OS

Column: biomedicines-10-01808.nxml--Protein_Marker
Genes (32): ADAMTSL2 APOA1 BIRC5 CCL2 COMP CSF2 CX3CL1 FCN1 FOLR2 GC ICAM1 IL17A IL1B IL1R2 IL2 IL33 IL34 IL6 LGALS1 MC1R PCSK9 PLAU S100A12 S100A8 STUB1 TNF TNFRSF1A TNFRSF1B TNFRSF8 TNFSF11 TNFSF13B TRAF1
